Paper: PMC4317169 (part 4 of 4)
Source: Rummagene, which extracts columns of genes from supplementary tables. Genes are given as human symbols even where the study used another organism, and not in the table's order.

Column: supp_gr.181016.114_FileS3.txt--geneName
Caption: Supplemental Material
Genes (1183): AARS1, ABCD3, ABHD3, ABL2, ABO, ACAA1, ACAD8, ACAD9, ACADVL, ACOT8, ACP6, ACSM3, ACTMAP, ACTR3B, ACVR1, ACYP1, ADAMTSL4, ADAR, ADCY3, ADGRD1, ADGRL1, AFDN, AGAP1, AGAP4, AGBL3, AGPAT4, AGTRAP, AHCY, AKAP9, AKR1C2, ALAD, ALAS2, ALDH4A1, ALDOC, ALKBH2, ALKBH6, AMDHD2, AMY2B, ANAPC10, ANAPC11, ANAPC16, ANAPC5, ANAPC7, ANKHD1, ANKLE2, ANKMY1, ANKMY2, ANKRD10, ANKRD36, ANKRD52, ANKZF1, ANO9, AP1G2, AP1S2, AP2B1, AP2M1, APAF1, APOO, APPBP2, APTX, ARFIP2, ARFRP1, ARHGAP12, ARHGAP17, ARHGAP6, ARHGEF11, ARID1A, ARIH1, ARIH2, ARK2N, ARL16, ARPC4, ARPP19, ARRB1, ASAP3, ASCC1, ASCC2, ASPSCR1, ASXL1, ATAD3B, ATG13, ATG2A, ATG4A, ATG4D, ATM, ATP11C, ATP13A3, ATP6V1A, ATPSCKMT, ATR, ATXN2, AUH, AURKA, AZI2, AZIN1, B3GALNT2, BABAM2, BAZ1A, BAZ2A, BBS1, BCAS3, BCCIP, BCLAF1, BCOR, BCORL1, BDH2, BICD1, BLOC1S6, BNIP2, BOLA2B, BOLA3, BORA, BORCS7, BPNT2, BPTF, BRCA1, BRD8, BRD9, BTAF1, BTBD3, BTN2A1, BUB3, BZW2, C11orf68, C17orf58, C19orf25, C1orf159, C20orf96, C22orf39, C4orf33, C6orf89, CAD, CALCOCO1, CAMK1, CANT1, CAPN7, CARD8, CARM1, CASC3, CASP10, CASP8, CATSPER2, CBR4, CBS, CC2D1B, CCDC117, CCDC136, CCDC138, CCDC14, CCDC186, CCDC28B, CCDC66, CCDC74A, CCDC88A, CCDC88B, CCNL1, CCP110, CCT3, CCT5, CD33, CD37, CDC16, CDC27, CDC42BPA, CDCA3, CDCA7, CDS2, CDV3, CEBPZ, CELF1, CELSR3, CENPE, CENPO, CENPV, CEP164, CEP170, CEP295, CEP44, CEP57L1, CEP78, CEP95, CERS4, CES2, CES3, CFLAR, CHAMP1, CHCHD7, CHD1, CHD4, CHEK1, CHFR, CHID1, CHKB, CHORDC1, CHTF18, CIRBP, CIT, CLASP1, CLCN6, CLCN7, CLINT1, CLIP1, CLK2, CLK3, CLK4, CLNS1A, CLOCK, CLSPN, CLTCL1, CMC1, CNDP2, CNIH1, CNOT1, CNOT2, CNOT9, CNST, CNTROB, COG1, COG7, COL6A3, COPS2, COPS8, COPZ1, COX15, CPAP, CPNE1, CPNE7, CPSF4, CPSF6, CRACR2B, CRELD1, CROCC, CRYZ, CRYZL1, CSAG1, CSNK1D, CTNNB1, CUL5, CXCL3, CXXC1, CYB5R5, CYP2R1, CYP3A5, CYTH2, DALRD3, DAPK3, DCAF10, DCAF17, DCAF8, DCUN1D4, DCUN1D5, DDRGK1, DDX17, DDX19A, DDX19B, DDX39A, DDX39B, DDX42, DDX46, DDX59, DEDD2, DEK, DENND4B, DENND5A, DENND6B, DERL2, DGAT1, DGCR2, DGUOK, DHX30, DHX32, DHX40, DHX9, DIP2A, DIS3, DLG1, DLG5, DMD, DMTF1, DNAAF2, DNAJC10, DNAJC12, DNAJC2, DNAJC24, DNHD1, DNM2, DNMT1, DNMT3A, DNMT3B, DOCK11, DONSON, DPH3, DPH5, DPH7, DPP9, DPY19L3, DRAM2, DROSHA, DTWD1, DXO, DYNC1LI2, DYRK4, E2F6, EBPL, ECHDC1, ECT2, EEF2K, EEF2KMT, EEIG1, EFCAB11, EFCAB14, EFR3A, EGFL7, EI24, EIF2AK3, EIF2B5, EIF4A2, ELF2, ELK1, ELMOD3, ELOC, ELP1, EMC1, EMSY, ENGASE, ENO2, ENOSF1, EP400, EPB41, EPC2, EPS15L1, ERBIN, ERCC8, ERMP1, ESYT2, EWSR1, EXO1, EXOC7, EXOSC8, EYA3, EZH1, EZH2, FADS3, FAM114A1, FAM120A, FAM135A, FAM193A, FAM193B, FAM219B, FAM24B, FAM76A, FAN1, FANCA, FANCD2, FANCE, FANCI, FAR1, FASTK, FBXL13, FBXO21, FBXO38, FBXO4, FBXO42, FCGR2A, FDPS, FIP1L1, FKBP9, FLCN, FN1, FNTB, FOXH1, FOXJ3, FOXN2, FRG1, FUS, FUZ, FYN, GABPB1, GALNT11, GALNT7, GATAD2B, GATD1, GCFC2, GDAP2, GDPD3, GGA1, GGCT, GIT2, GLB1, GLE1, GNAS, GNB1L, GNB4, GNPDA1, GOLGA1, GOLGA2, GOLGA8B, GOLIM4, GOLT1B, GON7, GPAT4, GPBP1, GPCPD1, GPHRA, GPR107, GPS2, GSDMB, GSE1, GSTM2, GTF2I, GTF3C2, GTPBP3, GTPBP6, GULP1, GUSB, GYPB, H3-3A, HARS2, HAUS2, HDAC6, HDAC7, HEMK2, HERC2, HERC3, HES4, HIBCH, HIPK2, HIRA, HMBOX1, HMGCR, HMGCS1, HMGN4, HNRNPC, HNRNPDL, HNRNPH1, HNRNPLL, HNRNPM, HNRNPU, HPCAL1, HPS1, HPS4, HSD17B7, HSF1, ICE2, ID2, IFT122, IFT20, IGF2BP3, IKBIP, IKBKB, IKZF5, IMMP1L, IMMP2L, IMMT, IMP4, ING3, INSIG1, INTS10, INTS13, INTS3, IP6K2, IPO13, IPO9, IQCB1, IQCC, IRAK4, IRF3, ISCU, ITGB3BP, ITM2A, IVNS1ABP, JMJD1C, JMJD7, JMJD7-PLA2G4B, KANSL2, KANSL3, KARS1, KCNMB3, KCTD15, KCTD20, KCTD9, KDM2A, KDM4A, KDM4B, KDM4C, KDM6A, KEL, KHDC4, KHSRP, KIAA1191, KIAA1328, KIF13A, KIF23, KIFC3, KLC1, KLF3, KLHL24, KLHL5, KMT2A, KMT2C, KMT5A, KMT5C, KNOP1, KSR1, L3HYPDH, LAMA5, LARP4, LCMT1, LDAF1, LEMD2, LETMD1, LGALS8, LIG1, LIN7B, LLPH, LMAN2L, LMBR1L, LPIN3, LRCH4, LRRC42, LRRFIP2, LSS, LTBP3, LTBP4, LUC7L, LUC7L2, LUC7L3, LYN, LYPLA2, LYRM1, LZTR1, MACROH2A1, MAGEA3, MAGI1, MAGOHB, MAMDC4, MAP3K10, MAP4, MAP4K2, MAP4K4, MAPDA, MAPK14, MAPK8IP3, MAPKAP1, MARCHF6, MARCHF8, MATR3, MAX, MCM3, MCM8, MCM9, MCUR1, MED15, MED24, MEGF8, MEIOB, MELK, METTL17, METTL22, METTL8, MFF, MGRN1, MICAL2, MICAL3, MICALL2, MIGA2, MLLT6, MLXIPL, MMS19, MNAT1, MNMIP1, MOV10, MPDU1, MPHOSPH9, MPRIP, MPV17, MR1, MROH1, MRPL52, MRPL55, MRPS28, MRRF, MRS2, MSH5, MSL3, MST1R, MSTO1, MTA1, MTF2, MTFR1, MTG1, MTHFD2L, MTHFSD, MTMR1, MTNAP1, MTRR, MTSS2, MUS81, MUTYH, MVB12A, MXD3, MYCBP2, MYNN, MYO19, MYO9B, MYSM1, N4BP2, NAA11, NAA25, NAA35, NABP1, NAE1, NAT9, NBAS, NBPF10, NBPF11, NBPF3, NCAPG2, NCK1, NCOR2, NDOR1, NDUFAF5, NDUFAF6, NDUFB8, NDUFS3, NDUFV3, NEMF, NENF, NFATC3, NFRKB, NGLY1, NIPA2, NIPSNAP3A, NIT1, NLK, NLRP2, NME6, NOP56, NPEPPS, NPHP3, NPHP4, NPIPB3, NPL, NQO2, NR2C1, NR2C2AP, NSD2, NSDHL, NSFL1C, NSMCE2, NSRP1, NSUN5, NT5C2, NT5C3A, NTRK1, NUB1, NUBP2, NUCB2, NUDCD3, NUDT13, NUDT2, NUDT9, NUMA1, NUMB, NUP42, NUP50, NUP54, NUP62CL, ODF2, OFD1, OGFOD2, OGT, OPA1, OPTN, ORMDL1, OSBPL3, OSBPL6, OSGEP, OSTC, P3H1, P4HA1, P4HA2, PABIR2, PABPC4, PACRGL, PAIP1, PALS1, PAQR3, PARP6, PATL1, PAXBP1, PAXX, PCGF3, PCK2, PCM1, PCNT, PCNX3, PCNX4, PCSK4, PCSK7, PCYT2, PDCD4, PDE4DIP, PDE8A, PDGFRA, PDSS1, PEDS1, PEX1, PEX2, PEX6, PFDN1, PGGHG, PHKG2, PHYKPL, PI4KA, PI4KB, PIAS2, PIBF1, PICALM, PIF1, PIGF, PIGG, PIGN, PILRB, PINX1, PKP4, PLA2G4B, PLD1, PLD3, PLEKHH2, PLEKHH3, PLEKHM2, PLK3, PLK4, PLRG1, PML, PNISR, POC1A, POC1B, POFUT2, POLA2, POLB, POLD1, POLE2, POLK, POLR3G, POMT1, POTEE, PPCDC, PPHLN1, PPIL2, PPIP5K1, PPOX, PPP1R12A, PPP1R13L, PPP1R35, PPP2R2D, PPP2R5C, PPP6R3, PRC1, PRKAR2A, PRKCSH, PRMT1, PRP4K, PRPF39, PRRC2C, PRTFDC1, PRUNE1, PSAP, PSME3IP1, PSME4, PSMG1, PSPC1, PTBP1, PTCD3, PTDSS2, PTGES2, PTGES3L-AARSD1, PTGR2, PTP4A3, PTPMT1, PTPRS, PUM1, PUS3, PUS7, PXMP2, PXN, PYM1, QKI, QPRT, QSOX1, QSOX2, QTRT1, R3HDM1, R3HDM4, RAB22A, RAB2B, RAB6A, RAB9A, RABGAP1L, RABGGTB, RABL2B, RABL6, RAD51AP1, RALGDS, RASA4, RASGRP4, RASIP1, RBAK, RBM12, RBM25, RBM3, RBM33, RBM41, RBM42, RBM5, RBM6, RBSN, RCC1, RCC2, RCCD1, RCOR3, RDH13, RECQL4, REPIN1, RETSAT, RFC5, RFESD, RFFL, RGS14, RHBDF1, RHCE, RHD, RHOBTB1, RHOC, RHOT1, RHOT2, RINT1, RIOK1, RIPK2, RIPOR1, RLIG1, RMP64, RNASE1, RNF121, RNF123, RNF207, RNF216, RNF24, RNF34, RNH1, RNMT, RNPS1, RPAIN, RPE, RPL10, RPL17, RPL21, RPL7L1, RPP30, RPRD1A, RPS6KA4, RSRC2, RTCA, RTEL1, RTF2, RTL10, RTL8A, RUMY2, RUNDC1, RUSF1, RWDD2B, RXYLT1, RYK, SAAL1, SAC3D1, SAE1, SAFB2, SAP30L, SART3, SAT1, SAT2, SCAF4, SCARB1, SCML2, SCNN1D, SCRN2, SCYL1, SDCCAG8, SDR39U1, SEC31A, SEC31B, SECISBP2, SEL1L, SEMA4C, SENP6, SERBP1, SERGEF, SETD2, SETD4, SETD5, SETD6, SETDB1, SETX, SFI1, SHOX2, SIN3B, SINHCAF, SIRT2, SIRT7, SKA2, SLC11A2, SLC12A4, SLC25A14, SLC25A19, SLC25A26, SLC25A36, SLC25A40, SLC30A6, SLC35F5, SLC35H1, SLC37A3, SLC38A9, SLC40A1, SLC43A2, SLC4A7, SLC5A6, SLC66A3, SLC6A6, SLC7A11, SLMAP, SLX1A, SMARCD3, SMARCE1, SMG7, SNAPC4, SNAPC5, SNRPA1, SNRPB, SORBS1, SP140L, SPAG5, SPAG9, SPECC1L, SPG7, SPIDR, SPOP, SPOUT1, SPPL2A, SPTA1, SREBF1, SREK1, SRP19, SRP9, SRPK2, SRRM1, SRRM2, SRRT, SRSF1, SRSF11, SRSF2, SRSF3, SRSF5, SRSF7, SRSF8, SS18L1, SSBP4, SSX1, SSX2IP, ST3GAL3, ST3GAL5, ST6GALNAC4, ST7, STARD3, STARD3NL, STAT2, STIL, STK3, STRADA, STRAP, STRN4, STX17, STYXL1, SULT1A4, SUN1, SUN2, SUOX, SUPT20H, SUPT7L, SYK, SYNJ2, TADA1, TAF1, TAF1C, TAF1D, TANC2, TANGO2, TANK, TARS3, TATDN3, TBC1D31, TBL1X, TCAF2, TCAIM, TCERG1, TCF19, TCF3, TEAD1, TEDC1, TEDC2, TESMIN, TEX30, TFB1M, TFDP2, TFPI, TFRC, THADA, THAP2, THOC6, THUMPD3, TIA1, TIAL1, TIMMDC1, TIRAP, TKFC, TM6SF1, TMCO6, TMEM11, TMEM116, TMEM126A, TMEM126B, TMEM131, TMEM14B, TMEM218, TMEM234, TMEM237, TMEM25, TMEM260, TMEM267, TMEM273, TMEM39A, TMEM41B, TMEM53, TMEM63A, TMEM80, TMEM94, TMUB2, TNFRSF10B, TNIK, TNPO2, TNRC6A, TOE1, TOR2A, TP53, TP53BP1, TPCN1, TPD52L1, TPD52L2, TPP2, TPR, TRA2A, TRA2B, TRAF5, TRAPPC2L, TRAPPC6A, TRDMT1, TRIM16, TRIM25, TRIM33, TRIM41, TRIQK, TRMO, TRMT1, TRMT11, TRMT13, TRMT1L, TRNAU1AP, TRPC4AP, TRPM7, TRPT1, TRPV6, TRRAP, TSC2, TSC22D2, TSEN15, TSEN2, TSEN54, TTF2, TTLL3, TUBGCP3, TUG1, TUSC3, TVP23B, U2AF1L4, U2AF2, UBE2D3, UBE2G2, UBE2O, UBE2Q2, UBE3A, UBE3B, UBN1, UBN2, UBP1, UBR4, UCHL5, UFD1, ULK3, UNC45A, UQCC1, URI1, USP15, USP16, USP25, USP8, UTP14C, UTP4, UVSSA, VARS2, VEZF1, VKORC1, VPS13B, VPS41, VPS8, VRK2, VTI1A, VWDE, WAC, WARS1, WASF1, WASHC3, WDR33, WDR45, WDR48, WDR59, WDR62, WIPI2, WNK1, WRAP73, WRNIP1, WSB1, WT1, XK, XPO4, XRRA1, YPEL5, YY1AP1, ZBTB35, ZC3H13, ZC3H14, ZC3H4, ZCCHC10, ZCCHC17, ZDHHC14, ZDHHC16, ZFAND1, ZMYM4, ZMYND8, ZNF140, ZNF177, ZNF195, ZNF197, ZNF215, ZNF251, ZNF266, ZNF283, ZNF496, ZNF514, ZNF552, ZNF562, ZNF619, ZNF655, ZNF664, ZNF678, ZNF691, ZNF692, ZNF711, ZNF718, ZNF721, ZNF789, ZNF839, ZNG1E, ZSCAN29
